Paper: PMC12790724
Gene lists read by software from the paper's tables and supplementary files (Rummagene). Names were converted to human gene symbols, whatever the organism studied; row order is not kept.

Column: mmc1.pdf-6-Unnamed_0; mmc3.pdf-10-Unnamed_0
Genes (19): PFKL, PKM, HK2, ENO1, PGAM1, PFKP, GAPDH, ALDOA, GPI, LDHA, PFKFB4, HK1, ALDOB, PGK1, ALDOC, PFKFB2, PFKFB3, TPI1, PFKM

Column: mmc2.xlsx-Combined_G1_and_G2_vs_G0-Upregulated
Genes (43): SOST, MT-CO3, EMC4, TAF7, TNNI1, MT-CYB, ENO1, MAFB, MT-ATP6, ZFP36L2, FAM162A, BCAM, COXFA4L2, TSC22D3, MT-ND1, PRDX4, CDK16, PRUNE2, AQP3, MEST, FSTL1, G0S2, TXNIP, ISLR, TJP1, LRRC7, HOXA10, BNIP3, MT-ND4, DLG2, SEPTIN11, RPS4X, LOXL1, UNC5D, LDHA, HOXC10, PDE4DIP, KRT19, MT-CO1, GPC3, IQCJ-SCHIP1, SCRN1, PEG10

Column: mmc2.xlsx-Combined_G1_and_G2_vs_G0-Downregulated
Genes (64): ELOB, NDUFB2, CSMD2, ATP5MG, COX6B1, LAP3, SEM1, COX7B, ALG13, PHF5A, ATP6AP2, DBI, MT1E, RBX1, ATOX1, PSMB10, LY6E, MICOS10, UQCR10, PTPRQ, TMSB4X, SHROOM2, NDUFB3, RPL41, RPS10, MYH3, USP9X, CHCHD2, TMSB10, NPAS3, CASK, S100A6, PSME2, MT2A, COX14, ATP5MK, ATP5F1E, S100A4, SLC27A4, HLA-B, COMT, COX7A2, NDUFS5, COMMD6, IFITM3, SEC61G, GMDS, GNG5, NDUFB4, COXFA4, COX7C, MORF4L2, COX6C, UBL5, COX17, ACTB, NDUFA1, CDH10, MT1X, ATP5MF, RAB9A, CD99, COX8A, FXYD2

Column: mmc2.xlsx-G1_vs_G0-Upregulated
Genes (202): NUCKS1, CASZ1, RBMS1, ST3GAL6, RNF150, MT-ND4, RAD21, FOS, CA10, MAL2, CSTB, SLC6A6, F3, KAT2B, RAB3C, PSMD3, MARCHF3, LRRC7, CDK16, CTDSPL, GYPC, STAC, IFITM1, DNAJB1, NCOR2, NES, LMX1B, DCN, BCAM, TUBB, PARP1, PLA2R1, MT-CYB, TSC22D3, CYP1B1, APOD, H2BC12, GPHN, WDR49, DCXR, PLCG2, SMAD6, CADM1, TMCC3, SCRN1, NKAIN2, NR2F2, HOXD1, PDXDC1, PPP1R15A, ENPEP, EIF1AX, SOST, MT-ND1, GADD45B, ITIH5, ARHGEF12, HIPK2, CGNL1, CBLB, FCGRT, TNNT1, SPARC, ALCAM, FKBP2, GPC3, HOXC10, G0S2, SEPTIN11, ARHGEF40, HSPA1A, MT-ND3, DLC1, SMC2, PALS1, SLIT3, TXNIP, TM4SF1, DPYSL3, ADAMTS7, UNC5D, SELENOM, DOCK5, BNIP3, TAF7, MT-CO3, ID3, ISLR, TRPM3, MT-ATP6, RAPGEF3, NHSL3, SLC48A1, NPEPPS, SEPTIN5, PAK1, BMP2, NPHS2, PTH1R, EMC4, CCBE1, DLG2, SPOCK1, DDN, DDR1, SH3RF1, PLCE1, ZDBF2, PRUNE2, NTRK2, MARCHF6, ZDHHC6, ZFP36L1, ID2, FAM81A, CHD4, CDK6, FSTL1, SAMD11, SEMA6D, EFNB1, FOXC2, MT-ND2, SUMF1, WASHC1, NFE2L3, OSBPL1A, SON, MCC, SMAD9, ID1, SYNPO, PTPRF, MT-ND4L, H2AJ, DOC2B, TSPAN8, RNF220, SERPINI2, TENM3, RFLNB, WASL, H2AC19, GSE1, PDE4DIP, ARHGEF3, TMEM18, CBX5, CPXM1, PRMT6, PLXDC2, CREB3L2, AGRN, NRIP2, ID4, ORMDL3, HSP90AA1, PLEC, COL4A5, NDRG2, ITGAV, SH3RF2, SUCO, HSPA6, ITM2B, FOXO3, MYOZ1, TANC1, CPNE4, BACE1, SKIL, ATP1A1, RPS27, ITPRID2, PODXL, ARMH4, RIPOR1, EFNA5, SLC24A3, ZNF503, HMGN1, MAGED2, STMN1, DNAJB4, IQCJ-SCHIP1, SULF1, RPL37A, RETREG1, PCMTD2, CD2AP, JUN, ARF5, MYO1C, PCYOX1, KLRB1, TPPP3, PTPRD, DACH2, ST6GALNAC3, DEMA1, TJP1, LTBP4

Column: mmc2.xlsx-G1_vs_G0-Downregulated
Genes (171): MXRA7, SPDYE2, USP9X, COX4I1, NFASC, FADS2, DAD1, SNRPD3, MGST3, PSMB9, PLTP, MORF4L2, HLA-F, ZNG1A, CCZ1B, MICOS10, PLAAT4, VAMP5, PARP14, RYR3, COXFA4, DYNLRB1, CDKN1C, BTN3A2, HLA-C, VIM, PTN, UBE2E2, SHROOM2, NDUFB11, RPTOR, TSPAN4, FTH1, MT1E, RRAS, NSA2, SLC35F1, PCP4, HLA-A, POLR2J3, ACTG1, HSD17B12, ACTB, MARCKS, PSMB10, DES, MFGE8, HMGCS1, SGK1, SEMA5A, TCEAL3, LRP11, CD9, PSMA3, PRMT2, PCLAF, P3H2, COX7A2, LAP3, CRB2, GBP1, RPS10, RAB9A, TXN, GSTP1, C1R, ITM2C, TNNT2, TCTN1, SH3BGRL3, ATP6AP2, FDPS, UPK3BL1, MYL9, PTMA, MDK, NPC2, CSMD2, C19orf33, TMSB10, HLA-B, CD74, TSPO, ECM2, STEAP1B, FDXR, MT2A, NPAS3, IGFBP2, PLS3, GSDMD, CD99, ALG13, PSMB6, PRKG1, TSPAN5, MMP24OS, IFI27, IFI6, LY6E, TUBB2A, DCTN3, RAMP1, PKIB, RARRES2, TMSB4X, PSME2, PDLIM1, MYL12A, HLA-DPA1, HLA-DMA, ANXA2, GTF2H5, ANXA4, PPA1, VAMP2, ZNHIT1, PAMR1, OOEP, FRG1, TKT, PDGFRB, EIF5A, COMT, PHF5A, CTSL, TUBA1A, LRRC4C, TMED9, RPL10, CRYAB, SPATA13, NPW, ATP5MC3, CHCHD2, COX7B, DBI, OLFML3, CNN3, PSMB8, BACH1, CASK, FRAS1, HLA-DPB1, CXCL12, SNTG2, MGMT, PSMD14, SCD, CNTN1, RPL14, S100A16, GSTO1, RPL41, GNG5, SLC27A4, B2M, IL10RB, GATD3, TMEM37, RERE, HLA-DRA, TESC, HLA-DQB1, IFITM3, RPL12, EBP, UQCR10, LBH, HLA-DRB1, SERPINF1

Column: mmc2.xlsx-G2_vs_G0-Upregulated
Genes (81): RPS3A, MCUB, PDE4DIP, MT-CYB, HOXA10, RPS2, RPS4X, IGFBP2, RPL13A, TCEAL8, TNNI1, MMP23B, ENO1, RAMP1, TJP1, REXO2, UBXN4, GPC3, TCEAL2, LEFTY1, ZFP36L2, BNIP3, SERPINF1, SMARCA1, MT-ND1, CHCHD2, LRRC4C, IQCJ-SCHIP1, TSPAN2, BCAT1, EMC4, EML4, LDHA, FAM162A, TCEAL9, ARHGAP29, BNIP3L, MGAT4C, RPL7, SEPTIN11, NPW, KDELR1, RACK1, RPL6, NAT14, COL4A1, MEST, BCAM, MT-CO1, RPL5, BEX3, ITM2C, MT-ATP6, CDK16, MAFB, TXNIP, HACD2, LBH, SLC35F1, ISLR, LOXL1, SOST, MT-CO3, APOE, TPI1, RPL15, AQP3, G0S2, EMID1, FREM2, PEG10, SLC2A3, TGFBR2, COXFA4L2, RPS6, TMEM40, KRT19, PRDX4, MT-ND4, COL3A1, DLG2

Column: mmc2.xlsx-G2_vs_G0-Downregulated
Genes (134): S100A4, DBI, SMIM26, IGFBP4, SHROOM2, COX7B, SNRPF, RPL41, RPLP2, NDUFB1, RPS10, COX14, ID3, RPS26, COX5B, SERF2, RBX1, COX6B1, RPL38, NLRP1, NDUFB3, SEC61G, LY6E, NPAS3, SNRPG, S100A10, COX8A, COX7C, RPS28, ID1, SLC9D1, CSMD2, MTLN, GNG5, SLC27A4, SNRPE, NDUFS5, PET100, MT1E, UBL5, COX17, COX6C, RPS25, PIN4, ACTN4, COXFA4, CASK, NDUFC1, FXYD2, DPM3, TXNDC17, TMEM258, RPL36A, MT-ND3, CADM1, ANXA1, TMA7, ATP6AP2, RPS21, NDUFA6, MRPL33, ATP5MG, MYH3, SEM1, SLIRP, RPL34, RBIS, COX6A1, MORF4L2, CTNNB1, NDUFS6, BLOC1S1, RPL35A, WDR49, TOMM7, UQCR10, RPL36, SHISA2, S100A6, CFAP45, OST4, ATP5ME, TMEM256, ELOB, ATP5MF, S100A11, MT1X, RPL36AL, RPL37A, CDH10, UQCR11, COPS9, POLR2L, TMSB10, PTMS, USP9X, COMT, RPLP1, RPL37, NDUFV3, DOCK5, NDUFA2, BGN, FMC1, RPL27, HLA-B, PTPRQ, PSMB10, PSME2, KRTCAP2, ATP5MK, CRIM1, NDUFB4, TMSB4X, ATOX1, MT2A, GMDS, COX7A2, RPL35, DIAPH2, MRPL52, ATP5F1E, ROMO1, TIMM8B, COMMD6, AIF1, ATP5MJ, NDUFB2, RPL39, RPS27, NDUFA3, MICOS10, UQCRQ, NDUFA1
